Source: Rummagene, which extracts columns of genes from supplementary tables. Genes are given as human symbols even where the study used another organism, and not in the table's order.

Genes (716): ABCA10, ABCA6, ABCA9, ABCB9, ABHD17A, ABI3, ABTB1, ACAP1, ACCS, ADA2, ADAM28, ADAM33, ADAM8, ADAP2, ADCY4, ADCY7, ADGRE1, ADGRE2, ADGRE3, ADGRG3, ADGRG5, AIF1, AIM2, AKNA, ALOX5, ALOX5AP, ALPK1, ALPK2, AMPD3, ANKRD13D, ANXA2R, AP5B1, APBB1IP, APBB3, APOBR, APOL3, AQP9, ARAP1, ARAP3, ARHGAP15, ARHGAP25, ARHGAP27, ARHGAP30, ARHGAP4, ARHGAP45, ARHGAP9, ARHGDIB, ARHGEF1, ARHGEF18, ARHGEF6, ARID5A, ARL11, ARL4C, ARPC3, ARPC5, ARRB2, ASIC3, ATG16L2, ATP2A3, B2M, BANK1, BCL2A1, BID, BIN2, BIN3, BST1, BTBD19, BTG1, BTK, BTN3A1, BTN3A2, BTN3A3, C11orf21, C11orf96, C16orf54, C19orf38, C1orf162, C2orf92, C3AR1, C5AR1, C5AR2, CACNA1C, CALHM2, CALHM6, CARD16, CARD8, CARD9, CARMIL2, CASP10, CASP4, CASP8, CBFA2T3, CCDC102B, CCDC69, CCDC88B, CCL23, CCL4, CCL8, CCNL1, CCR5, CD101, CD1A, CD1C, CD1D, CD2, CD300A, CD300C, CD300E, CD300LB, CD300LF, CD33, CD37, CD38, CD3G, CD52, CD53, CD68, CD69, CD74, CD83, CD84, CD86, CD8A, CDA, CDC42SE1, CDC42SE2, CDH19, CDKN2D, CEACAM3, CEACAM4, CELF2, CERKL, CFLAR, CFP, CHFR, CHST11, CIDEB, CIITA, CLC, CLEC12A, CLEC4E, CLEC5A, CMKLR1, CMTM3, CMTM6, CNPY3, CORO1A, CORO7, COTL1, COX17, CR1, CRIP1, CRTC2, CSF3R, CSGALNACT2, CST7, CTBS, CTNNA3, CTSS, CXCL3, CXCR2, CXCR4, CXorf38, CYB5R4, CYBA, CYBB, CYSLTR1, CYTH1, CYTH4, CYTIP, DAPK2, DAPP1, DAZAP2, DBNL, DDX39B, DEF6, DEF8, DENND1C, DENND2D, DENND3, DENND5A, DGKA, DGKG, DGLUCY, DHX58, DOCK8, DOK2, DPEP2, DSE, DYNLT4, DYSF, EAF2, EDA2R, EDEM2, EFHD2, EGLN2, ELF4, ELMO1, EMB, EMP3, ENGASE, ERAP2, EVI2A, EVI2B, EVL, EZH1, F13A1, FAM156A, FAM221A, FAM47E, FAM78A, FBXO6, FCER1G, FCGR1A, FCGR2A, FCGR2B, FCGR3B, FCHO1, FCHSD1, FCMR, FCN1, FERMT3, FES, FFAR2, FGD2, FGD3, FGR, FLI1, FLT3LG, FMNL1, FOSL2, FOXN3, FPR1, FPR2, FUT7, FYB1, GAB2, GAB3, GALNS, GAPT, GBGT1, GBP2, GGT5, GGTA1, GIMAP1, GIMAP2, GIMAP5, GIMAP6, GIMAP7, GIMAP8, GLIPR1, GLIPR2, GMFG, GMIP, GNLY, GPBAR1, GPR132, GPR17, GPR183, GPR65, GPR84, GPSM3, GRAP, GRB2, GRK2, GRK3, GSDMB, GSTK1, GZMA, GZMH, GZMM, HACD4, HAL, HAVCR2, HCAR3, HCK, HCLS1, HCN3, HCST, HK3, HLA-A, HLA-B, HLA-C, HLA-DMA, HLA-DMB, HLA-DOB, HLA-DPA1, HLA-DPB1, HLA-DQB1, HLA-DQB2, HLA-DRA, HLA-DRB1, HLA-DRB5, HLA-E, HLA-F, HLA-G, HLX, HSD17B11, HSH2D, HVCN1, ICAM2, ICAM3, IFI16, IFI30, IFNAR2, IFNGR1, IGSF6, IKBKB, IKBKE, IKZF1, IL10RA, IL10RB, IL12RB1, IL16, IL17RA, IL27RA, IL2RG, IL4R, IL6R, IL7, INMT, INPP5D, INTS6L, IPCEF1, IQSEC1, IRAK3, IRF1, IRF2, IRF5, IRF8, IRF9, ITGAL, ITGAM, ITGAX, ITGB2, JAK3, KAT8, KCNAB2, KDM4B, KIAA0040, KLF13, KLF2, KLF6, KLHDC1, KLHL6, L3MBTL1, LAPTM5, LAT, LAT2, LCP1, LCP2, LFNG, LGALS9, LILRA1, LILRA2, LILRA3, LILRA5, LILRB1, LILRB2, LILRB3, LILRB4, LIMD2, LINGO3, LITAF, LMO2, LRCH4, LRMDA, LRRC25, LSP1, LST1, LTB, LTB4R, LTB4R2, LTK, LY86, LY9, LYN, LYSMD2, MAN2A2, MAN2B1, MANBA, MAP3K3, MAP3K8, MAP4K2, MAPK8IP3, MBD2, MCEMP1, MCL1, MFNG, MICAL1, MICAL3, MILR1, MMP19, MMP9, MOB3A, MPEG1, MPP3, MPPE1, MR1, MS4A4A, MS4A4E, MS4A6A, MSL3, MX2, MYD88, MYO15B, MYO1F, MYO1G, MYO9B, N4BP2L1, NAAA, NADSYN1, NAV1, NBEAL2, NCF1, NCF2, NCF4, NCKAP1L, NDST2, NFAM1, NFKB1, NFKBIZ, NIBAN1, NINJ1, NINJ2, NKG7, NLRC5, NLRP1, NLRP3, NMI, NMUR1, NOD2, NOTCH1, NPHP3, NPHP4, NPIPA5, NPIPB4, NPR1, NPR2, NR4A2, NRROS, NSMAF, NTN5, OAS1, OSCAR, OSTF1, OXER1, P2RX6, P2RX7, P2RY13, PACS2, PADI4, PARP10, PARP15, PARP8, PARVG, PBX2, PCDHGA7, PCDHGA9, PCED1B, PDCD1, PDCD1LG2, PDE1C, PELI1, PGLYRP1, PGS1, PHF21A, PHLDB1, PIK3AP1, PIK3CD, PIK3CG, PIK3IP1, PIK3R5, PILRA, PLA2G6, PLAC8, PLBD1, PLCB2, PLD4, PLEK, PLEKHO1, PLEKHO2, PLXNC1, PNRC1, POLM, POU2F2, PPBP, PPM1F, PPM1M, PPP1R18, PRAM1, PRDM1, PREX1, PRF1, PRKCD, PRKD2, PROK2, PRUNE2, PSD4, PSMB10, PSMB8, PSMB9, PSTPIP1, PTAFR, PTEN, PTGER2, PTGER4, PTK2B, PTPN18, PTPN22, PTPN6, PTPN7, PTPRC, PTPRCAP, PTPRE, PYCARD, PYGL, QPCT, RAB27A, RABL2A, RABL2B, RAC2, RALGDS, RASA3, RASAL3, RASGRP2, RASGRP4, RASSF2, RASSF3, RASSF4, RASSF5, RCBTB2, RCSD1, RELT, REM1, RENBP, RGS10, RGS11, RGS14, RGS19, RHBDF2, RILPL2, RIN3, RINL, RIPK3, RIPOR2, RNASE6, RNASEK, RNASET2, RNF130, RNF144B, RNF166, RNF19B, RNF207, RP2, RPS6KA1, RTP4, RUNX1, RUNX3, S100A12, S100A9, S1PR4, S1PR5, SAMSN1, SASH3, SCARF1, SEC31B, SECTM1, SELL, SELPLG, SEMA3B, SEMA4A, SEMA4D, SERPINB8, SH2D3C, SH3BGRL, SH3BP1, SH3BP2, SHFL, SHKBP1, SIGLEC10, SIGLEC14, SIGLEC5, SIGLEC7, SIGLEC9, SIPA1, SIRPA, SIRPB1, SIRPB2, SLA, SLA2, SLC11A1, SLC12A9, SLC15A3, SLC25A34, SLC27A1, SLC27A3, SLC38A11, SLC45A4, SLC49A3, SLC6A6, SLC9A8, SMAP2, SNAP23, SNX10, SNX20, SOWAHD, SP110, SPATA13, SPI1, SRGN, ST8SIA4, STAB1, STARD13, STARD5, STAT2, STAT5B, STAT6, STK10, STK17B, STX11, STX16, STXBP2, SULT1A1, SUSD6, SYK, SYNE3, SYTL1, TAGAP, TAMALIN, TAP1, TAP2, TAPBP, TAPBPL, TASL, TBC1D10C, TBC1D22A, TBX21, TBX3, TBXAS1, TCEA2, TCIRG1, TESPA1, TFEC, TIPE2, TLR2, TLR6, TLR8, TMC6, TMC8, TMEM132C, TMEM140, TMEM150B, TMEM154, TMEM170B, TMEM273, TMEM71, TMEM91, TMIE, TNFAIP2, TNFAIP3, TNFAIP8, TNFRSF10C, TNFRSF14, TNFRSF1B, TNFRSF4, TNFSF13B, TNFSF14, TNFSF8, TRAF3IP3, TRAPPC14, TREM2, TRIM21, TRIM25, TRIM38, TRPV2, TTLL3, TXNIP, TYK2, TYMP, TYROBP, UBA7, UBE2L6, UNC13D, USF1, USP4, UVSSA, VASP, VAV1, VENTX, VMAC, VSIR, WAS, WDFY2, WDFY4, WIPF1, XCL2, XPO6, YJU2B, YPEL3, ZAP70, ZBP1, ZFP36L2, ZFYVE28, ZMAT1, ZNF112, ZNF117, ZNF248, ZNF276, ZNF404, ZNF467, ZNF667, ZNF76, ZNF83, ZNF846, ZRSR2
Column: mmc4.xlsx-Multitissue_UP-Gene_Symbol

Genes (761): AAR2, ABHD5, ACBD6, ACKR3, ACOX3, ACP2, ACP6, ADAM15, ADARB1, ADCY3, ADGRG1, ADGRG6, ADH7, ADORA2B, AFG2B, AGTRAP, AHCY, AHRR, AICDA, AK4, ALDH3B2, ALG1, ALKBH6, ALOX5AP, ALPI, ALS2CL, AMDHD2, AMH, ANKRD13D, ANKRD16, ANKRD18A, ANKS6, ANO7, ANTKMT, ANXA3, AP4M1, AP5S1, APOBR, AQP3, ARFIP2, ARFRP1, ARHGEF10L, ARHGEF16, ARHGEF19, ARL4D, ARMC10, ARRDC1, ASB13, ASB6, ASL, ATAD3A, ATG101, ATG2A, ATPSCKMT, AVPI1, B3GALT6, B4GALNT1, B4GALT1, BACE2, BATF3, BCAS4, BCL2L2-PABPN1, BCL6, BEND3, BIRC3, BMP2, BPIFB2, BRD9, BTG3, BTNL8, BUD23, BYSL, C15orf62, C19orf33, C19orf53, C1QTNF6, C1RL, C1orf116, C1orf122, C1orf159, C1orf53, C6orf141, CAPN14, CARD10, CBLC, CBR1, CBR3, CBS, CBX4, CCDC120, CCDC51, CCDC78, CCDC85C, CCDC86, CCL22, CCNL1, CCT3, CD14, CD55, CD68, CD83, CD86, CDC42BPG, CDCA5, CDCP1, CDH24, CDK1, CDK10, CDK16, CDK3, CDKN2A, CDT1, CEBPB, CEBPZOS, CECR2, CELSR1, CENPX, CEP72, CFAP157, CGAS, CHI3L2, CHMP4C, CHTF18, CINP, CLCF1, CLDN1, CLPP, CLPTM1L, CLUH, CMTM6, CNKSR1, COA3, COASY, COL4A4, COL4A6, COQ4, CORO2A, COX6C, COX7A2L, CPS1, CRABP2, CRNN, CRYBG2, CSAD, CSNK1A1, CSRNP1, CTPS1, CXCL17, CYP4F12, CYSRT1, DCAF4, DDIT3, DDIT4, DHCR7, DHX9, DLL1, DPEP3, DPP3, DRC4, DRG1, DUOX1, DYNAP, EBI3, EDC3, EFNA1, EFNA2, EFNA4, EFTUD2, EGFR, EGR1, EGR2, EIF2B2, EIF2B4, EIF3B, ELAC2, ELP6, EME2, EMG1, EMP2, ENDOU, ENDOV, ENOSF1, ENTR1, EPHB3, EPHX3, EPS8L2, ERAL1, ERBB2, ERCC2, ERV3-1, ESR1, ESRP2, ESS2, ETF1, EVPL, EVPLL, EXOSC2, EYA4, FAAP100, FAAP20, FAAP24, FADS2, FAF2, FAM107B, FAM131C, FANCE, FBF1, FBL, FBXL6, FBXL8, FCER2, FCHSD1, FERMT1, FGFBP1, FHIP1A, FKBP4, FKBPL, FLAD1, FOCAD, FOLR1, FOXA1, FOXP2, FRAS1, FRAT2, FRMD8, FTSJ3, FUT2, FXYD3, FZD10, GABRE, GBP6, GEMIN4, GFER, GIPC1, GIPC3, GJB3, GJB5, GJB6, GLI4, GLIPR1, GLIPR2, GNG4, GOLPH3, GOLT1A, GPAT4, GPC4, GPR157, GRAMD1A, GRB2, GRHL2, GRHL3, GRWD1, GSDMC, GTF2IRD1, GTF3C4, GTPBP3, GULP1, GZMB, H2AC20, H2AC25, H2BC11, H2BC12, HAUS7, HCFC1, HEATR6, HEMK1, HERPUD1, HES4, HIF1A, HINFP, HIRA, HLA-DQA2, HNRNPAB, HNRNPM, HOXA4, HOXB9, HOXC11, HPDL, HRH1, HSPA5, HYKK, ID1, IER3, IER5, IFI44L, IFRD1, IGFBP2, IGSF3, IL18, IL1A, IL1RN, IL20RB, IL36A, IL4I1, IMPDH1, IPO4, IQANK1, IRAG2, IRAK2, IRF7, IRX4, IRX5, ITGA3, ITPR3, ITPRIP, IVL, JMJD4, JMJD6, JOSD1, JPT1, JUNB, KAZALD1, KCNJ12, KCNK1, KCTD15, KDELR3, KIAA1191, KIAA1671, KIFC2, KLHL17, KLK12, KLK13, KRT13, KRT23, KRT24, KRT5, KRT7, KRT8, KRT80, KRTCAP2, KRTCAP3, L3MBTL2, LAMA5, LDLR, LGALS3BP, LGALS7B, LIF, LIN7A, LLGL2, LMNB1, LONRF3, LPIN3, LRFN1, LRRC14, LRRC59, LRRN1, LSR, LTA, LTB4R2, LYPD2, LYPD3, LYRM4, LYSET, LYZ, MACROD2, MAGI3, MAL, MAML3, MANBAL, MANEAL, MARK2, MARS2, MBD3, MCAT, MCM2, MCUR1, MED22, MED24, MFAP2, MIDN, MINDY1, MISP, MIX23, MLPH, MPLKIP, MPV17L2, MRNIP, MROH1, MROH6, MRPL21, MRPL49, MRPL52, MRPL57, MRPS12, MRPS15, MRPS16, MRPS23, MSC, MSLN, MST1R, MSX1, MTA1, MTCP1, MTG1, MTG2, MTHFD1L, MTMR14, MUC1, MUC21, MX1, MYBL2, MYC, MYH9, MYO5C, MYORG, MZT2A, N4BP3, NCAPD2, NDUFA2, NECTIN4, NELFE, NF2, NFKB2, NFKBIE, NIPAL1, NIPSNAP1, NME2, NMU, NOC2L, NODAL, NOL6, NOP2, NPAS1, NPDC1, NPTX1, NQO1, NRBF2, NRTN, NSUN5, NTF4, NUBP2, NUDC, OAS1, OAS3, ORMDL2, OVOL1, PABPC1L, PACSIN3, PADI1, PANX2, PARD6B, PAX5, PC, PDXK, PFKFB4, PGC, PGP, PHF19, PHF23, PI3, PIM3, PIN4, PITX1, PKP3, PLA2G4A, PLA2G4F, PLAAT1, PLD2, PLEKHG3, PLEKHG6, PLEKHN1, PLPP2, PMM1, PMPCA, PODXL2, POLA2, POLD2, POLG, POLR2D, POLR2H, POLR3H, POLRMT, POP1, POP7, PPAN, PPCDC, PPIE, PPIF, PPM1D, PPM1G, PPP1R13L, PPP1R15B, PPP1R16A, PPP1R26, PRAME, PREB, PRKD2, PROM2, PRSS27, PSENEN, PSMC4, PSMC5, PSMD5, PSMD6, PTGES2, PTK6, PTP4A1, PTPA, PTPMT1, PTPRF, PTPRU, PUF60, PWP2, PYROXD2, PYURF, QPCTL, RAB11FIP1, RAB17, RAB42, RAB5A, RACK1, RAET1E, RAET1G, RAET1L, RARG, RBBP8NL, RBM14, RBX1, RCC1, RCCD1, RECQL5, RFC2, RGL2, RGS12, RHBDD3, RHCG, RHOD, RHOV, RHPN1, RIC8A, RIPK4, RMND5B, RNF121, RNF144B, RNF223, RNF40, ROR2, RPL38, RPL39, RPL7L1, RPL9, RPP25, RPS23, RRP1, RRP7A, RRP9, RRS1, RTEL1, RTF2, RUBCNL, S100A8, S100A9, SACK1F, SACK1G, SACK1H, SAPCD2, SARS2, SBNO2, SCRIB, SDR16C5, SEC14L1, SEC23B, SEC61A1, SEMA3F, SEMA4F, SENP3, SERPINB1, SERPINB13, SERPINB4, SERPINB9, SERTAD4, SF3B5, SH2D3A, SH3GLB2, SH3PXD2B, SIK1, SIM2, SINHCAF, SKIL, SLC16A3, SLC22A3, SLC22A5, SLC25A17, SLC25A3, SLC27A3, SLC27A4, SLC2A3, SLC2A8, SLC33A2, SLC35B2, SLC39A1, SLC39A11, SLC39A14, SLC3A2, SLC46A1, SLC67A2, SLC9A2, SLCO4A1, SLX9, SMIM10, SMIM22, SMOC1, SMPDL3B, SND1, SNF8, SNRNP25, SNRPB2, SOAT1, SOWAHC, SOX12, SOX13, SOX21, SP5, SPDEF, SPG7, SPOUT1, SPRR2A, SPRR2F, SPRR3, SPRYD4, SPTSSA, SPTY2D1, SQOR, SQSTM1, SRC, SRD5A1, SRGN, SRM, SRXN1, SSH3, STAC, STAT1, STX3, SULT2B1, SYNGR2, SYS1, SYT12, SYTL1, SYTL5, TACO1, TACR2, TADA3, TBC1D2, TBC1D8, TBL3, TCEAL1, TEDC1, TES, TFAP2A, TFAP2C, TFAP4, TFPT, TGIF1, TGM1, TGM3, THAP11, THEM6, THOP1, TICAM1, TIMM50, TIPRL, TKT, TLCD3A, TLE3, TM4SF1, TMC4, TMC5, TMED3, TMEM161A, TMEM184A, TMEM201, TMEM254, TMEM255A, TMEM40, TMEM45B, TMEM79, TMPRSS11A, TMPRSS11D, TMPRSS11E, TNFAIP3, TNFRSF13B, TNFRSF13C, TNIP1, TNK1, TNS4, TOMM40, TP53AIP1, TPCN2, TRAF2, TRAP1, TRIAP1, TRIM16, TRIM26, TRIM28, TRIM29, TRIM35, TRIM7, TRMT1, TRMT10C, TRMU, TRPM4, TSKU, TTC22, TUBB4B, TUFT1, TXNDC11, UBXN1, UCKL1, UFC1, ULBP1, ULBP2, UQCC4, UQCRH, USP39, USP43, VARS1, VAV2, VDAC2, VIPR1, VMP1, VSIG10, VSIG10L, WARS1, WDR3, WDR4, WDR5, WDR55, WDR62, WDR73, WDR77, WDR90, WNT10A, WNT7B, WWC3, XPO5, YJU2, ZBTB32, ZBTB7B, ZC3H12A, ZDHHC9, ZFP41, ZFP64, ZGPAT, ZMAT2, ZMYND19, ZNF174, ZNF205, ZNF300, ZNF311, ZNF367, ZNF428, ZNF486, ZNF517, ZNF584, ZNF7, ZNF747, ZNF783, ZNF837, ZNF90, ZNHIT2, ZSWIM4
Column: mmc4.xlsx-Multitissue_DOWN-Ensembl_Gene_ID

Genes (769): AAR2, ABHD5, ACKR3, ACOX3, ACP2, ACP6, ADAM15, ADARB1, ADCY3, ADGRG1, ADGRG6, ADH7, ADORA2B, AFG2B, AGTRAP, AHCY, AHRR, AICDA, AK4, ALDH3B2, ALG1, ALKBH6, ALOX5AP, ALPI, ALS2CL, AMDHD2, AMH, ANKRD13D, ANKRD16, ANKRD18A, ANKS6, ANO7, ANTKMT, ANXA3, ANXA8, ANXA8L1, AP4M1, AP5S1, APOBR, AQP3, ARFIP2, ARFRP1, ARHGEF10L, ARHGEF16, ARHGEF19, ARL4D, ARMC10, ARRDC1, ASB13, ASB6, ASL, ATAD3A, ATG101, ATG2A, ATPSCKMT, AVPI1, B3GALT6, B4GALNT1, B4GALT1, BACE2, BAK1, BATF3, BCAS4, BCL2L2, BCL6, BEND3, BIRC3, BMP2, BPIFB2, BRD9, BTG3, BTNL8, BUD23, BYSL, C15orf62, C19orf33, C19orf53, C1QTNF6, C1RL, C1orf116, C1orf122, C1orf159, C1orf53, C6orf141, CAPN14, CARD10, CBLC, CBR1, CBR3, CBS, CBX4, CCDC120, CCDC51, CCDC78, CCDC85C, CCDC86, CCL22, CCL3, CCL4, CCNL1, CCT3, CD14, CD55, CD68, CD83, CD86, CDC42BPG, CDCA5, CDCP1, CDH24, CDK1, CDK10, CDK16, CDK3, CDKN2A, CDT1, CEBPB, CECR2, CELSR1, CEP72, CFAP157, CGAS, CHI3L2, CHMP4C, CHTF18, CINP, CLCF1, CLDN1, CLPP, CLPTM1L, CLUH, CMTM6, CNKSR1, COA3, COASY, COL4A4, COL4A6, COQ4, CORO2A, COX6C, COX7A2L, CPS1, CRABP2, CRNN, CRYBG2, CSAD, CSNK1A1, CSRNP1, CTPS1, CXCL17, CYP4F12, CYSRT1, DCAF4, DDIT3, DDIT4, DHCR7, DHX9, DLL1, DPEP3, DPP3, DRC4, DRG1, DUOX1, DYNAP, EBI3, EDC3, EFNA1, EFNA2, EFNA4, EFTUD2, EGFR, EGR1, EGR2, EIF2B2, EIF2B4, EIF3B, ELAC2, ELP6, EME2, EMP2, ENDOU, ENDOV, ENOSF1, ENTR1, EPHB3, EPHX3, EPOP, EPS8L2, ERAL1, ERBB2, ERCC2, ERV3-1, ESR1, ESRP2, ESS2, ETF1, EVPL, EVPLL, EXOSC2, EYA4, FAAP100, FAAP20, FAAP24, FADS2, FAF2, FAM107B, FAM131C, FANCE, FBF1, FBL, FBXL6, FBXL8, FCER2, FCHSD1, FERMT1, FGFBP1, FHIP1A, FKBP4, FKBPL, FLAD1, FOCAD, FOLR1, FOXA1, FOXP2, FRAS1, FRAT2, FRMD8, FTSJ3, FUT2, FXYD3, FZD10, GABRE, GBP6, GEMIN4, GFER, GIPC1, GIPC3, GJB3, GJB5, GJB6, GLI4, GLIPR1, GLIPR2, GNG4, GOLPH3, GOLT1A, GPAT4, GPC4, GPR157, GRAMD1A, GRB2, GRHL2, GRHL3, GRWD1, GSDMC, GTF2IRD1, GTF3C4, GTPBP3, GULP1, GZMB, H2AC13, H2AC20, H2AC25, H2BC11, H2BC12, H3C1, HAUS7, HCFC1, HEATR6, HEMK1, HERPUD1, HES4, HIF1A, HINFP, HIRA, HLA-DQA2, HNRNPAB, HNRNPM, HOXA4, HOXB9, HOXC11, HPDL, HRH1, HSPA5, HYKK, ID1, IER3, IER5, IFI44L, IFRD1, IGFBP2, IGSF3, IL18, IL1A, IL1RN, IL20RB, IL36A, IL4I1, IMPDH1, IPO4, IQANK1, IRAG2, IRAK2, IRF7, IRX4, IRX5, ITGA3, ITPR3, ITPRIP, IVL, JMJD4, JMJD6, JOSD1, JPT1, JUNB, KAZALD1, KCNJ12, KCNK1, KCTD15, KDELR3, KIAA1191, KIAA1671, KIFC2, KLHL17, KLK12, KLK13, KRT13, KRT23, KRT24, KRT5, KRT7, KRT8, KRT80, KRTCAP2, KRTCAP3, L3MBTL2, LAMA5, LDLR, LGALS3BP, LGALS7, LIF, LIN7A, LLGL2, LMNB1, LONRF3, LPIN3, LRFN1, LRRC14, LRRC59, LRRN1, LSR, LTA, LTB4R2, LYPD2, LYPD3, LYRM4, LYSET, LYZ, MACROD2, MAGI3, MAGIX, MAL, MAML3, MANBAL, MANEAL, MARK2, MARS2, MBD3, MCAT, MCM2, MCUR1, MED22, MED24, MFAP2, MIDN, MINDY1, MISP, MIX23, MLPH, MPLKIP, MPV17L2, MRNIP, MROH6, MRPL21, MRPL49, MRPL52, MRPL57, MRPS12, MRPS15, MRPS16, MRPS23, MSC, MSLN, MST1R, MSX1, MTA1, MTCP1, MTG1, MTG2, MTHFD1L, MTMR14, MUC1, MUC21, MX1, MYBL2, MYC, MYH9, MYO5C, MYORG, MZT2B, N4BP3, NBPF14, NBPF15, NCAPD2, NDUFA2, NECTIN4, NELFE, NF2, NFKB2, NFKBIE, NIPAL1, NIPSNAP1, NME2, NMU, NOC2L, NODAL, NOL6, NOP2, NPAS1, NPDC1, NPEPL1, NPTX1, NQO1, NRBF2, NRTN, NSUN5, NTF4, NUBP2, NUDC, OAS1, OAS3, ORMDL2, OVOL1, PABPC1L, PACSIN3, PADI1, PANX2, PARD6B, PAX5, PC, PDXK, PFKFB4, PGC, PGP, PHF19, PHF23, PI3, PIGY, PIM3, PIN4, PITX1, PKP3, PLA2G4A, PLA2G4F, PLAAT1, PLD2, PLEKHG3, PLEKHG6, PLEKHN1, PLPP2, PMM1, PMPCA, PODXL2, POLA2, POLD2, POLG, POLR2D, POLR2H, POLR3H, POLRMT, POP1, POP7, PPAN, PPCDC, PPIE, PPIF, PPM1D, PPM1G, PPP1R13L, PPP1R15B, PPP1R16A, PPP1R26, PRAME, PREB, PRKD2, PROM2, PRSS27, PSENEN, PSMC4, PSMC5, PSMD5, PSMD6, PTGES2, PTK6, PTP4A1, PTPA, PTPMT1, PTPRF, PTPRU, PUF60, PWP2, PYROXD2, QPCTL, RAB11FIP1, RAB17, RAB42, RAB5A, RACK1, RAET1E, RAET1G, RAET1L, RARG, RBBP8NL, RBM14, RBX1, RCC1, RCC1L, RCCD1, RECQL5, RFC2, RGL2, RGS12, RHBDD3, RHCG, RHOD, RHOV, RHPN1, RIC8A, RIPK4, RMND5B, RNF121, RNF144B, RNF223, RNF40, ROR2, RPL38, RPL39, RPL7L1, RPL9, RPP25, RPS23, RRP1, RRP7A, RRP9, RRS1, RTEL1, RTF2, RUBCNL, S100A8, S100A9, SACK1F, SACK1G, SACK1H, SAPCD2, SARS2, SBNO2, SCRIB, SDR16C5, SEC14L1, SEC23B, SEC61A1, SEMA3F, SEMA4F, SENP3, SERPINB1, SERPINB13, SERPINB4, SERPINB9, SERTAD4, SF3B5, SH2D3A, SH3GLB2, SH3PXD2B, SIK1, SIM2, SINHCAF, SKIL, SLC16A3, SLC22A3, SLC22A5, SLC25A17, SLC25A3, SLC27A3, SLC27A4, SLC2A3, SLC2A8, SLC33A2, SLC35B2, SLC39A1, SLC39A11, SLC39A14, SLC3A2, SLC46A1, SLC67A2, SLC9A2, SLCO4A1, SLX9, SMIM10, SMIM22, SMOC1, SMPDL3B, SND1, SNF8, SNRNP25, SNRPB2, SOAT1, SOWAHC, SOX12, SOX13, SOX21, SP5, SPDEF, SPG7, SPOUT1, SPRR2A, SPRR2F, SPRR3, SPRYD4, SPTSSA, SPTY2D1, SQOR, SQSTM1, SRC, SRD5A1, SRGN, SRM, SRXN1, SSH3, STAC, STAT1, STX3, SULT2B1, SYNGR2, SYS1, SYT12, SYTL1, SYTL5, TACO1, TACR2, TADA3, TBC1D2, TBC1D8, TBL3, TCEAL1, TEDC1, TES, TFAP2A, TFAP2C, TFAP4, TFPT, TGIF1, TGM1, TGM3, THAP11, THEM6, THOP1, TICAM1, TIMM50, TIPRL, TKT, TLCD3A, TLE3, TM4SF1, TMC4, TMC5, TMED3, TMEM161A, TMEM184A, TMEM201, TMEM254, TMEM255A, TMEM40, TMEM45B, TMEM79, TMPRSS11A, TMPRSS11D, TMPRSS11E, TNFAIP3, TNFRSF13B, TNFRSF13C, TNIP1, TNK1, TNS4, TOMM40, TP53AIP1, TPCN2, TRAF2, TRAP1, TRIAP1, TRIM16, TRIM26, TRIM28, TRIM29, TRIM35, TRIM7, TRMT1, TRMT10C, TRMU, TRPM4, TSKU, TTC22, TUBB4B, TUFT1, TXNDC11, UBXN1, UCKL1, UFC1, ULBP1, ULBP2, UQCC4, UQCRH, USP39, USP43, VARS1, VAV2, VDAC2, VIPR1, VMP1, VSIG10, VSIG10L, WARS1, WDR3, WDR4, WDR5, WDR55, WDR62, WDR73, WDR77, WDR90, WNT10A, WNT7B, WWC3, XPO5, YJU2, ZBTB32, ZBTB7B, ZC3H12A, ZDHHC9, ZFP41, ZFP64, ZGPAT, ZMAT2, ZMYND19, ZNF174, ZNF205, ZNF300, ZNF311, ZNF367, ZNF428, ZNF486, ZNF517, ZNF584, ZNF7, ZNF747, ZNF783, ZNF837, ZNF90, ZNHIT2, ZSWIM4
Column: mmc4.xlsx-Multitissue_DOWN-Gene_Symbol

Paper: PMC6961210 (part 10 of 10)
